Paper: PMC8099351
Gene lists read by software from the paper's tables and supplementary files (Rummagene). Names were converted to human gene symbols, whatever the organism studied; row order is not kept.

Column: mmc4.xlsx-MesImm-MESImm_Gene_Signature
Caption: GO terms associated with IFN signaling as a dominant feature (Figures 7B and 7C; **Table S4**)  Table S4. MESImm and non-MESImm gene signature lists, related to Figures 7 and S6
Genes (235): ABCC3 ABI3BP ADAMTSL1 AHNAK AHNAK2 AHR ALDH3B1 ALPK2 ANGPT1 ANXA11 AOPEP APOBEC3C ARHGAP29 ARPC1B ASS1 AXL B4GALT1 BACE2 BAG3 BST2 C1R C1RL C1S CACNA1A CALCRL CAPG CASP1 CASP4 CAV1 CAV2 CAVIN1 CCL2 CCN2 CD74 CDC42EP3 CEBPB CELSR1 CFI CHI3L1 CHST2 CLDN11 CLMP CNN2 COL11A1 COL12A1 COL14A1 COL18A1 COL1A1 COL1A2 COL3A1 COL4A5 COL5A1 COL6A2 COL8A1 COPZ2 CP CPT1A CSF1 CSRP1 CTSC CTSZ CYP1B1 DCBLD2 DDR2 DHRS3 DOCK9 DPYD ECE1 ELK3 EMILIN1 ERAP2 ERRFI1 FAM114A1 FBLN1 FBN1 FBN2 FBXO32 FHL2 FLNB FLNC FN1 FOSL1 FOSL2 FZD7 GALNT5 GBP1 GBP2 GBP3 GCLM GEM GFPT2 GFRA1 GLIPR1 GPX8 GSN GULP1 GXYLT2 H1-0 HLA-A HLA-B HPRT1 ICAM1 IFI35 IFI44L IFI6 IFIT1 IFIT3 IFITM1 IFITM2 IGFBP6 IRF1 ISG15 ITGA3 ITGA5 ITGB3 ITGB4 JADE2 KDELR3 LAYN LIF LOXL1 LOXL2 LTBP1 LY6E MAN2A1 MDFIC ME3 MGST1 MX1 MYH9 MYL9 MYLK MYO1B MYO1E MYOF NBL1 NCEH1 NEK9 NFE2L3 NHSL3 NIBAN2 NNMT NQO1 NRP1 NRXN3 NUPR1 OAS1 OAS2 OCIAD2 OLFML2A OSBPL10 OSMR P4HA2 PAK1 PALM2AKAP2 PARP10 PARP12 PARP14 PAWR PCOLCE PDE1C PGM2L1 PHLDB2 PI15 PLAAT4 PLAU PLAUR PLK2 PMEPA1 POLD4 POPDC1 PPCS PXDN RAB27A RARB RARG RBPMS RGS4 RRAS RRAS2 RUNX2 S100A11 SAMD9L SDC4 SDK1 SEL1L3 SERPINE1 SERPING1 SFRP4 SH3BP5 SLC15A3 SLC16A4 SLC1A5 SLC25A18 SLC5A3 SLC6A6 SLC7A11 SLC7A5 SLCO3A1 SNAI2 SOCS3 SOD3 SORBS2 SP100 SP140L SPOCD1 SPOCK2 SRPX2 SULF1 SVIL SYNC SYNGR2 SYNJ2 SYNPO TAGLN TCIM TCIRG1 TCN2 TENM2 TENM3 TGFBI TGFBR2 THBS1 THBS2 TIMP3 TNFAIP2 TNS3 TPM2 TSPAN9 TUBA4A UACA VAMP5 VAT1L VCAM1 VCL

Column: mmc4.xlsx-Non-MesImm-Non-MESImm_Gene_Signature
Caption: GO terms associated with IFN signaling as a dominant feature (Figures 7B and 7C; **Table S4**)  Table S4. MESImm and non-MESImm gene signature lists, related to Figures 7 and S6
Genes (576): ABAT ABCA3 ABHD17C ACAP3 ACHE ACKR3 ACSBG1 ACSL6 ACSS1 ADAM22 ADAM23 ADAMTS3 ADCYAP1R1 ADGRB1 ADGRB2 ADGRB3 ADGRG1 ADGRL1 ADNP2 ADORA1 AEN AGAP1 AGAP2 AGT AIF1L ALDH5A1 ANKRD13B ANKRD36C ANO8 AP3B2 APBA2 APBB2 APC APC2 AQP4 ARAP2 ARC ARHGAP31 ARHGAP33 ARHGAP42 ARHGEF26 ARHGEF7 ARHGEF9 ARL15 ARMH4 ARNT2 ARVCF ASCL1 ASIC1 ASIC4 ASPNAT ASRGL1 ASTN1 ATCAY ATP1B2 ATP9B B3GAT1 B4GALNT4 BAALC BBOX1 BCAN BCAT1 BCHE BCL7A BEST3 BEX1 BLM BMP7 BRINP2 BRME1 BRSK1 BRSK2 BTG2 C11orf96 C1QTNF5 C20orf96 C2orf72 C2orf80 C3orf70 CA14 CACNG7 CADM4 CASK CASTOR2 CBARP CBX2 CCND2 CCSAP CD24 CDC34 CDC7 CDH4 CDK5R1 CELF2 CELSR3 CERS4 CHD7 CHL1 CHRDL1 CITED1 CNIH2 CNNM3 CNTFR COBL COL16A1 COL20A1 COL22A1 COL9A3 COLGALT2 CORO2B CPE CPEB4 CPNE4 CPNE5 CRB1 CRISPLD1 CRYAB CSPG4 CSPG5 CYFIP2 CYRIA DACT3 DCHS1 DCLK2 DCX DDR1 DHRS13 DIP2B DIPK1B DIRAS1 DLL1 DLL3 DLX1 DNER DOCK4 DOCK6 DOT1L DPF1 DPP6 DPY19L3 DPYSL5 DRAXIN DSEL DTX1 EEF1A2 EEPD1 EFNB1 ELAVL3 ELMO1 ELOVL2 ENHO EPHB1 EPHB3 ESPL1 ETV1 EXO1 F3 FAM107B FAM110B FAM131B FAM171A2 FAM181B FAM221A FAM222A FBXL16 FBXW7 FCGR2A FCHSD2 FGFBP3 FGFR3 FIBIN FIZ1 FJX1 FLRT3 FOS FOXN2 FREM2 FSD1 FXYD6 FZD3 GAB1 GAB2 GABBR2 GAD1 GADD45G GAREM2 GAS1 GAS7 GATM GDAP1 GDF1 GDPD1 GINS2 GLCCI1 GLDC GNAO1 GNAZ GNG4 GNG7 GP1BB GPC2 GPHN GPR137B GPR155 GPR162 GPR37L1 GRIA1 GRIA2 GRIA3 GRIA4 GRIK3 GTPBP3 HAUS8 HEPACAM HES6 HIP1 HIP1R HLA-C HOMER1 HOPX HSD11B1L ICA1 ICA1L ID2 ID4 IER5 IGDCC4 IGSF11 IGSF3 IGSF9B IL17D IL17RB ILDR2 INKA2 INSM1 INSYN1 INSYN2A IRGQ ITPR2 KANSL1L KAT2B KCND3 KCNF1 KCNJ16 KCNQ2 KCTD15 KIAA1549L KIAA1958 KIF1A KIF21A KIF5A KIF5C KLHDC8A KLHL23 KLHL25 KLHL8 KMT5C KSR1 LANCL2 LDLRAD3 LFNG LHFPL3 LIG1 LMF1 LMO1 LMO2 LRATD1 LRP3 LRP4 LRRC4 LRRC4B LRRC4C LRRN1 LRRN2 LRRTM2 MAGI1 MAMLD1 MANEAL MAOB MAP2 MAP3K1 MAP3K10 MAP6 MAP6D1 MAPK8IP1 MAPT MARCKSL1 MARK1 MASP1 MAST1 MATN2 MCF2L MDFI MEGF11 MEIS1 MEX3A MMP15 MMP16 MT3 MTARC2 MTCL2 MTSS1 MVB12B MYO5B MYO6 NAA16 NAV1 NCALD NCAM1 NCAM2 NCAN NDRG2 NEURL1B NFIA NKAIN3 NKX2-2 NLGN3 NLRP1 NMB NOTCH1 NOVA1 NOVA2 NPIPA1 NPTXR NR4A1 NRXN2 NTN1 NTRK3 OLFM1 OLIG1 OLIG2 OMG P2RX7 PAFAH1B3 PAG1 PALM PAQR4 PAQR6 PARP11 PATZ1 PCDH1 PCDH10 PCDHAC2 PCDHB10 PCDHB7 PCDHB8 PCDHB9 PCDHGC4 PCDHGC5 PCMTD2 PDE4B PDE7A PDGFA PDGFRA PDZD4 PEG3 PELI1 PGAP1 PHLPP1 PHYHIPL PIANP PIK3C2B PITPNC1 PKIB PLEKHO1 PLLP PLP1 PLPPR5 PLXNA4 PLXNB1 PLXNB3 PMP2 PNMA2 PODXL2 POMGNT2 POU3F3 PPFIBP2 PPM1L PPP1R14C PPP1R1C PREX1 PROX1 PRR36 PTN PTP4A3 PTPRZ1 RAB3A RAB3IP RAB6B RALGPS1 RAP1GAP RAP2A RASGRP1 RASSF2 RCOR2 RELL1 REV3L RFTN2 RFX4 RGMA RGS6 RIC3 RNF144A RNF157 RNF180 RNFT2 ROBO2 RPE65 RPH3A RUNDC3A SAPCD2 SARM1 SATB2 SBK1 SCAMP5 SCG3 SCN1A SCN3A SCRG1 SEC11C SEMA5A SEMA5B SEMA6A SEMA6D SEPTIN3 SERINC2 SEZ6 SEZ6L SHC2 SHC3 SHF SIRPA SIRT2 SLC1A2 SLC27A3 SLC29A4 SLC35F1 SLC38A3 SLC4A4 SLC9B2 SLCO4A1 SLIT1 SLITRK2 SMARCA4 SNCAIP SNTB1 SNX10 SOBP SOCS2 SOX11 SOX4 SOX5 SOX6 SOX8 SPARCL1 SPATA6 SPC24 SPHK2 SPTBN2 SRGAP1 SRGAP2C SSBP3 ST3GAL5 ST3GAL6 ST8SIA1 ST8SIA5 STAG3 STMN4 SYP SYT17 TACC2 TADA1 TAGLN3 TBKBP1 TCF12 TCF4 THBS4 TIMP4 TLE2 TMEM108 TMEM132B TMEM145 TMEM169 TMEM178B TMEM198 TMEM255A TMEM51 TMEM59L TMOD2 TMPRSS5 TMTC2 TNFRSF21 TNRC6C TP53I11 TP53INP1 TRAF4 TRIM24 TRIM9 TSC22D4 TSPAN11 TSPAN12 TSPAN7 TTYH2 TUBB4A TYRO3 U2AF1L4 UBL3 UHRF1 UNC13A USP3 USP54 VANGL2 VASH1 VGF VXN WASF3 WDR47 WDR62 WSCD1 WWC1 ZDHHC22 ZEB1 ZFP30 ZIK1 ZNF100 ZNF107 ZNF117 ZNF121 ZNF138 ZNF181 ZNF195 ZNF211 ZNF219 ZNF227 ZNF253 ZNF254 ZNF260 ZNF300 ZNF331 ZNF333 ZNF337 ZNF397 ZNF418 ZNF419 ZNF429 ZNF43 ZNF431 ZNF432 ZNF439 ZNF440 ZNF45 ZNF493 ZNF519 ZNF548 ZNF566 ZNF568 ZNF606 ZNF615 ZNF616 ZNF627 ZNF649 ZNF675 ZNF682 ZNF704 ZNF708 ZNF711 ZNF713 ZNF737 ZNF738 ZNF772 ZNF773 ZNF776 ZNF814 ZNF853 ZNF91 ZNF93
